Gene lists read by software from the paper's tables and supplementary files (Rummagene). Names were converted to human gene symbols, whatever the organism studied; row order is not kept.

Genes (14): LRRC32 KRT7 PSG9 FUT3 MITF CFTR AQP1 PTH1R PRELP MFAP4 DPT GGT5 ECM1 CALCB
Column: Data_Sheet_1.docx-1-Gene2
Caption: musculus, and Sus scrofa CHST4, respectively, suggesting that CHST4 is highly conserved in mammals (**Supplementary Figure S1**)  Click here for additional data file

Paper: PMC7593664
